Paper: PMC4569862 (part 2 of 2)
Gene lists read by software from the paper's tables and supplementary files (Rummagene). Names were converted to human gene symbols, whatever the organism studied; row order is not kept.

Column: Table_2.XLSX-6_zebra_obesity_female-Unnamed_1
Caption: Supplementary Table **S2**  Click here for additional data file
Genes (81): BCL2L1, C3, CA2, CALM1, CALM2, CAV1, CCNA2, CCNB1, CD151, CDH1, CEL, CHIA, CLDN6, CLDN9, COX4I2, CP, CRP, DMTN, DOP1B, EEF2, EGFL7, EHD2, EPAS1, EPB41, EYA2, F11R, F5, FADS2, FAM53B, FGB, GATA2, GATM, GCG, GPD1, GPX1, GSTM3, HLX, HSD17B12, IGFBP1, INS, ITLN2, KRT18, LIPG, LPL, MARCKS, MCL1, MPZ, MVP, NCEH1, NCOA4, NDRG1, NFE2, NSG2, NT5DC2, NUDT9, OCLN, PABPC1L, PER1, PKP3, PMP2, PRKAB1, PTGS1, RBP4, RCL1, RFESD, SERPINA1, SFRP5, SLC16A3, SLC20A1, SLC43A2, SPTAN1, SST, STMN1, SYBU, TAL1, TF, TGFBI, TMOD4, TPD52L2, UCP3, ZAR1

Column: Table_2.XLSX-7_zebra_obesity_male-Unnamed_1
Caption: Supplementary Table **S2**  Click here for additional data file
Genes (469): A2M, ABCC2, ABHD3, ABI1, ABI3BP, ACAA1, ACOX1, ACP5, ACSF2, ACTA2, AFMID, AGMAT, AGMO, AGR2, AGTRAP, AGXT, AHSA1, AHSG, AK7, AKAP17A, AKR1A1, ALDH8A1, ALLC, ALOX5AP, AMBP, ANG, ANKHD1, ANOS1, ANXA1, ANXA3, AP3M1, APBA1, APOA4, APOB, APOC1, APOE, AQP8, ARG2, ARHGEF7, ARL3, ARL4C, ASMTL, ASPDH, ATP1A1, ATP8B2, AUTS2, BAIAP2L1, BATF, BCAT1, BCL2L13, BGN, BIN2, BMAL1, BMPR1B, BOK, C1QTNF3, C2CD2L, C3, C8A, C9, CA2, CADPS2, CALB2, CAMSAP1, CANT1, CAPN9, CASP2, CAT, CBS, CCDC24, CCL25, CCT2, CD151, CD74, CD81, CD9, CEL, CEP41, CES2, CFAP263, CFB, CFH, CFI, CFL2, CHGA, CIDEB, CKM, CKMT2, CLDN1, CLDN11, CLDN15, CLDN3, CLDN4, CLIC5, CNGA3, CNPY2, COL11A1, COLGALT2, COMTD1, CP, CPA2, CPEB4, CRABP1, CRAT, CRY1, CRY2, CRYAB, CTH, CTPS1, CXCL12, CXCR6, CYBB, CYP26A1, CYP2J2, CYP3A4, CYP8B1, DAP, DAZL, DBNL, DCT, DCTN3, DEDD2, DEGS2, DES, DESI1, DGAT1, DHRS13, DIO1, DIO2, DKK3, DNAAF4, DNAJB13, DNAJC3, DNALI1, DPYD, DPYSL5, DUSP22, DYNC1H1, EBP, EDN2, EFHC1, EHHADH, EIF2B3, EIF5B, ELAVL4, ELOVL2, ELOVL6, ENPP6, EPCAM, EPHX1, ERO1A, ETNPPL, F13A1, F2, F5, F7, F9, FAAH2, FABP6, FABP7, FADS2, FECH, FGA, FGB, FGFR1, FGG, FICD, FKBP11, FKBP1A, FKBP2, FKBP7, FKBP9, FN1, FPGS, FRA10AC1, FSD1, FST, FTCD, FTSJ1, FZD10, FZD8, G6PC1, GABBR1, GADD45G, GALNS, GAPDHS, GATM, GC, GDA, GFRA1, GGCT, GMNN, GNPTAB, GOLGA5, GOPC, GPC1, GPC6, GPR137C, GPR173, GPT2, GPX1, GPX4, GREM1, GRHPR, GRIN1, GRK5, GRN, GSTO1, GSTT1, GUCA1A, HAO1, HBE1, HBZ, HES5, HGD, HHIPL1, HM13, HNF4A, HNRNPA0, HORMAD1, HPD, HPR, HPRT1, HPX, HSD17B12, HSD17B3, HSD17B4, HSD3B7, HSPA5, IARS1, IGF1, IGF1R, IGFBP1, IGFBP2, IMP3, INS, ISM1, ITGB1, ITIH2, ITK, ITLN2, ITPK1, ITPKC, KCTD15, KIN, KMT2C, KRT8, LCK, LCMT2, LDB1, LDHB, LGALS9, LIPA, LIPC, LMAN1, LMF2, LMOD1, LNX2, LPIN1, LRPAP1, LRRN1, LTV1, MAF, MANEA, MAP2K1, MB, MBNL3, MCFD2, ME3, MEF2A, MEF2C, MFAP4, MFSD2A, MGAT4B, MID1IP1, MMP13, MNX1, MST1, MT1E, MT1X, MTG1, MTNR1A, MXD3, MYCN, MYL2, NCAM2, NCF2, NCK2, NDRG1, NDUFA12, NDUFS7, NFKBIA, NID2, NKX2-1, NKX6-1, NME4, NMRK2, NNT, NQO1, NR1D1, NR1H4, NT5C2, NTN1, NUP88, OCLN, OLFM1, ONECUT1, OPCML, OS9, P2RY4, P4HB, PACRG, PAH, PAPSS2, PAQR8, PATJ, PCK2, PDC, PDCL3, PDE6G, PDIA2, PDIA4, PDIA6, PDX1, PDYN, PELO, PER1, PFKFB4, PGAM2, PHEX, PHLDA1, PLA2G12B, PLG, PLIN2, PLS1, PNP, PNPLA7, POU4F1, PPDPF, PPP1R3B, PPP2R5E, PPP3CC, PRICKLE2, PRR15L, PTK2, PTN, PVALB, QSOX1, RAB3A, RAB3C, RAB40C, RAB5A, RAD54B, RASL11B, RBP2, RBP4, RCN1, RDH10, RDH16, RFESD, RGS14, RHOA, RHOF, RIC8A, RILPL2, RND1, ROCK2, RPF2, RPL26, RPS10, RPS2, RPS29, RRBP1, RTN1, RTN3, RTN4RL2, S100A4, SC5D, SCFD2, SCP2, SEC61B, SEMA3A, SERPINA1, SERPINA6, SERPINC1, SERTAD2, SFRP1, SGTB, SH3BGRL2, SLC13A2, SLC20A1, SLC22A5, SLC25A25, SLC25A36, SLC25A43, SLC27A1, SLC2A9, SLC38A4, SLC39A1, SLC43A2, SLC6A13, SNRPD3, SOX1, SPAG6, SPCS1, SPCS3, SPTLC3, SRD5A2, SSH1, SST, ST3GAL5, STAP2, STARD3NL, STMN2, SULT1A1, SULT1B1, SULT2B1, SYCP3, SYNPR, TARS1, TAT, TCN2, TDO2, TF, TFB2M, TFCP2L1, TFIP11, TGFBI, TGIF1, TIMP2, TLE3, TM4SF5, TM7SF2, TMED2, TMEM147, TMEM37, TMEM63B, TNFSF10, TNNT3, TOMM70, TOP2B, TPR, TRAM1, TRAPPC3, TRIM36, TSKU, TSPAN13, TSPAN33, TUBA1C, TUBA3C, TUSC3, TXNL1, TYRP1, UBL3, UCK1, UCP2, UCP3, UGT1A6, UPB1, VAX1, VIL1, VPS13A, VTN, WARS1, WDR1, WIF1, ZAR1, ZNF410, ZRANB1

Column: Table_2.XLSX-8_human_obesity_female-Table_S2-8_Genes_dysregulated_in_subcutaneous_adipose_tissues_of_obese_human_females
Caption: Supplementary Table **S2**  Click here for additional data file
Genes (1494): A1BG, A2M, AACS, AASS, ABCC3, ABCD3, ABCG2, ABHD5, ABI3BP, ABLIM1, ABLIM2, ABLIM3, ACACA, ACADM, ACADS, ACLY, ACP5, ACR, ACSL1, ACSM5, ACSS2, ACSS3, ACTA2, ACVR1C, ACVRL1, ADAM19, ADAM22, ADAM33, ADAMTS10, ADAMTS18, ADAP2, ADCY4, ADGRG1, ADGRG2, ADGRL4, ADH1A, ADIPOQ, ADIPOR2, ADM5, ADORA1, ADRA2C, ADRB1, ADSS1, AEBP1, AFF1, AGAP2, AGAP3, AGPAT4, AGT, AHNAK, AIF1, AIF1L, AKAP12, AKR1C1, ALAS2, ALDH1A3, ALDH1L1, ALDH1L2, ALDH4A1, ALDH6A1, ALOX5, ALOX5AP, ALPK3, AMOT, AMPD3, ANG, ANGPT2, ANK3, ANKDD1A, ANKRD28, ANKRD29, ANKRD53, ANO1, ANTXR1, ANTXR2, ANXA1, ANXA5, AOX1, AP1S2, APIP, APOB, APOBR, APOC1, APOD, APOE, APOL3, APOL6, APOLD1, APP, AQP1, ARAP3, ARC, AREG, ARG2, ARHGAP22, ARHGAP25, ARHGAP26, ARHGAP4, ARHGAP9, ARHGDIB, ARHGDIG, ARHGEF10, ARHGEF15, ARHGEF26, ARL4C, ARPC1B, ARRDC2, ASAH1, ASGR1, ASGR2, ASPG, ASPN, ASRGL1, ATOH8, ATP1A2, ATP1B1, ATP2C1, ATP5F1B, ATP8B2, ATRN, AZGP1, B3GLCT, B3GNT8, B9D1, BACE2, BAIAP2L2, BASP1, BATF, BAX, BBLN, BBOX1, BCAR1, BCAT1, BCAT2, BCL2A1, BDH1, BDKRB2, BEX4, BHMT, BHMT2, BICC1, BIRC5, BMAL1, BMAL2, BMERB1, BMP6, BMS1, BMX, BPNT2, BRK1, BTN2A2, BTNL9, BZW1, C10orf90, C14orf132, C16orf89, C19orf33, C1QA, C1QB, C1QTNF2, C1QTNF5, C1QTNF7, C1R, C1S, C1orf162, C1orf198, C1orf54, C2, C2CD4B, C2CD4C, C5orf58, C6, C6orf132, CA12, CA2, CA3, CA4, CABLES1, CABP7, CACNA2D1, CALD1, CALHM2, CALU, CAMK1D, CAMK2N1, CAMKK2, CAPZA2, CARD10, CARD6, CARHSP1, CARMIL2, CASP2, CATSPERZ, CAV2, CAVIN1, CBS, CCBE1, CCDC107, CCDC144A, CCDC3, CCDC50, CCDC66, CCDC80, CCDC88A, CCDC88B, CCL13, CCL14, CCL19, CCL2, CCL23, CCL3, CCL3L3, CCL4, CCN2, CCN5, CCNB1IP1, CCND1, CCND2, CCNG2, CCPG1, CCR1, CCR5, CCRL2, CD109, CD163, CD163L1, CD2, CD209, CD248, CD300LG, CD302, CD320, CD34, CD36, CD44, CD48, CD52, CD59, CD68, CD69, CD74, CD79A, CD86, CD9, CD93, CDC16, CDC25B, CDH11, CDH13, CDH23, CDKN2A, CDKN2C, CDR2L, CDT1, CDV3, CECR2, CENPF, CEPT1, CES1, CETP, CFH, CFHR3, CFI, CFP, CHI3L1, CHI3L2, CHIA, CHIT1, CHKA, CHMP4B, CHODL, CHST15, CHST2, CHST3, CHST4, CHST7, CHST8, CHSY1, CIART, CIDEA, CIITA, CILP, CISH, CKB, CKMT2, CKS1B, CLASRP, CLDN5, CLEC10A, CLEC14A, CLEC2B, CLEC3B, CLIC5, CLIC6, CLMN, CLN8, CLU, CMKLR1, CMPK1, CMTM3, CMTM8, CNKSR3, CNN1, CNN2, CNNM3, CNR1, COA1, COL10A1, COL12A1, COL16A1, COL18A1, COL1A1, COL1A2, COL24A1, COL3A1, COL5A2, COL6A1, COL6A2, COL8A1, COLEC11, COLEC12, COMP, COQ8A, CORO1A, CORO1C, COTL1, CPD, CPEB1, CPLX1, CPNE5, CPT1B, CPVL, CPXM1, CPXM2, CRABP2, CRIP1, CRIP2, CRLF1, CRTAP, CRYAB, CRYBB2, CSF1R, CSF2RA, CSF3, CSGALNACT1, CSN1S1, CST3, CST5, CTH, CTHRC1, CTSB, CTSC, CTSG, CTSH, CTSK, CTSS, CTSZ, CUTC, CX3CR1, CXCL1, CXCL12, CXCL14, CXCL3, CXCL9, CXCR4, CYB561, CYB5A, CYBA, CYBB, CYP1B1, CYP26B1, CYP3A5, CYP3A7, CYP4X1, CYTH4, CYTIP, CYYR1, DAB2, DAB2IP, DACH1, DACT1, DAPK2, DBP, DCAF8, DCLK1, DCN, DDIT4L, DDR2, DDX17, DDX3X, DECR1, DEFB1, DEPP1, DHFR, DHRS9, DICER1, DIPK1B, DIPK2B, DKK3, DLAT, DLEC1, DLG3, DMRT2, DMRTA1, DNASE1L3, DNHD1, DNM1, DOK6, DPEP2, DPEP3, DPF3, DPP3, DPT, DPYSL2, DPYSL3, DRAM1, DRAM2, DRG1, DTX3, DUSP4, DUSP8, DYNC1I1, DYSF, E2F1, E2F3, ECHDC3, ECM1, EDN1, EEA1, EEIG2, EFCC1, EFEMP1, EFHD2, EGFLAM, EGR3, EIF4A2, EIF4B, EIF4EBP1, ELF4, ELN, ELOVL3, ELOVL6, ELP5, EMC3, EMCN, EMILIN2, EML1, EMP3, EMX2, ENAH, ENDOU, ENG, ENOX1, EPB41L4B, EPDR1, EPHA4, EPHB3, ERAP2, ERBB2, ERF, ESAM, ESPNL, ETFA, ETS2, EVI2A, EXT1, F10, F13A1, FABP5, FADS1, FADS2, FAM107A, FAM110A, FAM110D, FAM124B, FAM13A, FAM151A, FAM161A, FAM171A1, FAM20A, FAM221A, FAM222A, FAM43B, FAM47E, FAM78A, FAM90A7, FANCE, FARP1, FASN, FBLIM1, FBLN1, FBLN2, FBN1, FBXL17, FCER1G, FCGBP, FCGR2A, FCGR2B, FCGR3A, FCHO1, FCN1, FCN2, FCN3, FEZ1, FFAR4, FGD5, FGF1, FGF13, FGFBP2, FGFRL1, FGL2, FGR, FH, FHL1, FHL2, FHOD3, FILIP1, FKBP9, FLI1, FLNA, FLRT2, FMO2, FN1, FOLR2, FOSB, FOXC1, FOXK2, FOXS1, FRZB, FSTL3, FTHL17, FTL, FXYD5, FYB1, FYN, FZD7, FZD9, GADD45B, GADD45G, GAL, GALC, GALNT1, GALNT14, GALNT16, GALNT18, GARIN5A, GAS2L2, GAS6, GASK1B, GATA6, GBF1, GBP4, GBP5, GDF10, GDF15, GDI2, GDPD3, GFAP, GFOD1, GFPT2, GGCT, GGT5, GGTA1, GIMAP1, GIMAP2, GIMAP4, GIMAP5, GIMAP6, GIMAP7, GIMAP8, GINS3, GJA4, GJC3, GLB1, GLIPR1, GLIPR2, GLIS1, GLUL, GLYCTK, GMCL1, GMFG, GMIP, GNAZ, GNB4, GNG2, GNG7, GNL3L, GNLY, GOLGA8A, GPC1, GPD1L, GPHN, GPIHBP1, GPLD1, GPNMB, GPR137B, GPR183, GPR4, GPR62, GPRASP1, GPRC5B, GPSM1, GPT, GPT2, GRAMD1C, GRAP, GRB14, GRK3, GRK5, GSDMB, GSTM3, GSTM5, GTF3C3, GUCA2B, GUCY1A1, GXYLT2, GZMA, GZMB, GZMH, H1-7, H6PD, HADH, HAVCR2, HBA1, HBA2, HBB, HBD, HBQ1, HCAR3, HCST, HDAC7, HDAC9, HDGFL3, HEG1, HES4, HEY1, HEYL, HHEX, HIBADH, HIC1, HIP1R, HLA-DMB, HLA-DOA, HLA-DPA1, HLA-DPB1, HLA-DQB1, HLA-DQB2, HLA-DRA, HLA-DRB1, HLA-DRB3, HLA-DRB4, HLA-DRB5, HLF, HMBOX1, HMCN1, HMGB2, HMOX1, HNRNPA1L2, HNRNPM, HNRNPU, HOMER3, HP, HPGDS, HPR, HRCT1, HROB, HSD11B1, HSDL2, HSPA12A, HSPA12B, HSPA1A, HSPB7, HSPB8, HSPD1, HTATIP2, HTRA1, HTRA3, HYCC2, HYI, ICAM2, ICAM4, ICOSLG, ID3, IER5L, IFI27, IFI27L2, IFI30, IFI44L, IFIT2, IFITM1, IFITM2, IFITM3, IGF1, IGF2, IGFBP3, IGFBP5, IGFBP6, IGFLR1, IGL, IL10RA, IL15, IL17D, IL17RE, IL18BP, IL18RAP, IL1B, IL20RB, IL27RA, IL33, IL3RA, IL4I1, IL4R, IL6, IMMP2L, IMPA2, INF2, INHBB, INPP5D, INSYN1, IQCN, IRAG2, IRAK1, IRS2, IRX3, IRX5, ISLR, ITGA11, ITGA5, ITGA6, ITGAM, ITGAV, ITGAX, ITGB2, ITGB4, ITGB5, ITIH5, ITM2A, ITPR3, ITPRIPL2, IVD, IZUMO4, JAK3, JAKMIP3, JAM2, JAML, JCHAIN, JDP2, JPH2, KBTBD11, KCNE4, KCNJ2, KCNN4, KCNQ1, KCTD10, KCTD12, KHDC1, KIAA0513, KIAA0930, KIAA1217, KIF19, KIF26A, KLF12, KLF4, KLHL29, KLRB1, KLRG1, KRT16, KRT18, KYNU, L2HGDH, LAG3, LAMA3, LAMB3, LAPTM5, LAT2, LCLAT1, LCP1, LCP2, LDHA, LDHC, LDHD, LEP, LEPR, LEPROT, LGALS12, LGALS2, LGALS9C, LGMN, LHX6, LILRA1, LILRB2, LILRB3, LILRB5, LIMS2, LIN7A, LMOD1, LONRF1, LOX, LOXL1, LOXL2, LPIN1, LPP, LRIG1, LRRC2, LRRC25, LRRC32, LRRC41, LRRC70, LRRFIP1, LSP1, LSR, LST1, LTB, LTBP4, LTF, LUM, LY86, LY96, LYRM1, LYVE1, LZTS1, MALL, MAMDC4, MAP1B, MAP1LC3B, MAP3K5, MAPK10, MARCKS, MARCO, MARVELD1, MASP1, MATN2, MBP, MCF2L, MCL1, MCUB, MDK, ME1, MECOM, MECR, MEDAG, MEGF6, MEGF9, MEOX1, MERTK, MESP1, MET, METRNL, MFAP2, MFAP4, MFAP5, MFGE8, MFNG, MFRP, MFSD12, MGP, MICAL1, MICALL2, MID1, MINDY1, MKLN1, MLPH, MLXIPL, MME, MMP14, MMP19, MMP9, MMRN2, MNDA, MOCS1, MOGAT1, MORF4L1, MPDZ, MPEG1, MRC1, MRTFB, MS4A4A, MS4A6A, MS4A7, MSN, MSRA, MSTO1, MT-ND4, MTHFD2, MTPN, MUC4, MUSTN1, MVP, MX2, MXRA7, MYBPH, MYCBP, MYEOV, MYH2, MYH9, MYO18A, MYO1B, MYO1E, MYO1F, MYO5C, MYOC, MYOF, MZT2B, NAALAD2, NAMPT, NANOS1, NANOS3, NAV2, NBPF10, NBPF3, NBPF9, NCEH1, NCF1, NCF2, NCKAP5L, NCS1, NDRG2, NDRG4, NDUFV3, NECAB1, NEFH, NEK6, NEK7, NES, NET1, NEURL1B, NEXN, NFE2L1, NIBAN1, NIBAN2, NIPSNAP3B, NKG7, NLRP3, NMT2, NOAZFP, NOL6, NOS3, NOSTRIN, NOTCH4, NOX4, NPAS3, NPC1L1, NPDC1, NPHS2, NPL, NPM1, NPR3, NPY1R, NQO1, NR1D1, NR2F1, NRCAM, NRIP1, NSD3, NTN1, NTN4, NUP98, NWD2, OAF, OGT, OLFM1, OLFML2A, OR5L2, ORAI2, ORC2, ORMDL3, OSBPL10, OSBPL9, OSCAR, OSM, OSTM1, OXA1L, OXT, P2RX7, P2RY14, P3H3, PAFAH1B3, PAG1, PAIP2B, PAK2, PALLD, PAPSS1, PAPSS2, PAX8, PBX4, PCBD1, PCBP3, PCDH12, PCDH17, PCK1, PCK2, PCLAF, PCNX2, PCOLCE, PCYT2, PDE11A, PDE2A, PDE4B, PDE4DIP, PDE8B, PDGFA, PDGFRA, PDGFRB, PDIA2, PDK1, PDK2, PDLIM1, PDLIM2, PDLIM4, PEA15, PECAM1, PEMT, PER3, PERP, PEX14, PFDN6, PFKFB3, PFKP, PGA3, PGAM2, PGAP4, PGM5, PHGDH, PHLDA2, PI16, PID1, PIF1, PIP5K1A, PITX2, PKD1L2, PKIA, PKP2, PKP3, PLAAT1, PLAAT4, PLAC9, PLAG1, PLAT, PLAU, PLAUR, PLB1, PLCG2, PLCXD1, PLEKHA4, PLEKHG5, PLEKHO2, PLIN5, PLOD2, PLP2, PLVAP, PLXDC1, PLXNA1, PLXNA4, PMM1, PNMA8A, PNPLA3, PODXL, POLRMT, PPL, PPM1F, PPP1CB, PPP1R13L, PPP1R14A, PPP1R16A, PPP1R1B, PPP2R5A, PPP6R1, PRAG1, PRDX3, PREX1, PRG4, PRKAR1A, PROS1, PRRT2, PRSS23, PRTFDC1, PRUNE2, PSMB9, PSPH, PTAFR, PTEN, PTGIS, PTGR1, PTPN3, PTPRB, PTPRC, PTPRE, PTPRJ, PTPRS, PTX3, PXDC1, PXMP2, PXN, PYCARD, PYCR1, PYGM, RAB2A, RAB31, RAB32, RAB34, RAB6B, RAB7B, RAC2, RAC3, RADIL, RAI2, RAMP3, RAP1A, RAP2A, RAPGEF3, RAPH1, RASA4, RASGRP2, RASIP1, RASSF2, RASSF4, RBBP6, RBM22, RBP1, RBP7, RCAN2, RCN3, RDH10, RECK, RERG, RETREG3, RGL3, RGS1, RGS10, RGS11, RGS16, RGS20, RGS3, RGS5, RHOXF1, RHPN1, RIC3, RIN3, RNASE1, RNASE4, RNASEL, RNASET2, RNF122, RNF125, RNF141, RNF175, RNPC3, ROBO1, ROBO4, ROR1, RORB, RPA4, RPAIN, RPL21, RPL24, RPL5, RPL7, RPP25, RPS3A, RPS6KA1, RPS6KA3, RRAD, RTP4, RXRA, S100A1, S100A10, S100A2, S100A3, S100A4, S100A6, S100A8, S100B, S1PR1, S1PR2, S1PR4, SAA2, SAA4, SAMD4A, SAMD9, SASH1, SC5D, SCAI, SCARA3, SCARA5, SCD, SCGN, SCN4B, SCOC, SCRN2, SCUBE2, SDF2L1, SEC62, SECTM1, SELE, SELP, SELPLG, SEMA3B, SEMA3C, SEMA3G, SEMA6A, SERPINA3, SERPINA6, SEZ6L2, SF3A3, SFRP1, SFRP2, SFRP4, SFTPD, SGK1, SH2D4A, SH3BGRL3, SHANK3, SHISA6, SHMT1, SIPA1L1, SIPA1L2, SKI, SLA, SLAMF7, SLAMF8, SLC15A3, SLC16A3, SLC16A5, SLC16A7, SLC18B1, SLC19A1, SLC19A2, SLC1A7, SLC24A3, SLC25A1, SLC25A10, SLC25A22, SLC25A43, SLC2A14, SLC2A4, SLC2A5, SLC35B3, SLC37A2, SLC38A1, SLC38A2, SLC39A14, SLC43A1, SLC45A4, SLC46A1, SLC4A3, SLC4A4, SLC5A6, SLC6A6, SLC7A4, SLC7A7, SLCO2B1, SLCO3A1, SLFN11, SLIT2, SLITRK4, SLPI, SLX9, SMARCA4, SMIM3, SMIM7, SMOC1, SMTN, SNCA, SNCB, SNCG, SNPH, SNTG2, SNX10, SOD2, SORBS2, SORL1, SORT1, SOX17, SPAG17, SPARCL1, SPDEF, SPECC1, SPHK1, SPINT2, SPNS2, SPOCD1, SPOCK1, SPON2, SPTB, SPX, SRGAP2, SRGN, SRP9, SRPX2, SSTR2, ST13, ST3GAL6, ST6GAL1, STAB1, STARD9, STAT4, STAT6, STAU2, STBD1, STC2, STEAP1, STEAP4, STING1, STK10, STK38L, STK4, STMN3, STOM, STON1-GTF2A1L, STOX1, STX8, SULF1, SULF2, SULT1A1, SULT1A2, SULT1A4, SUSD2, SVEP1, SVIL, SYK, SYNC, SYNDIG1, SYNM, SYNPO, SYNPO2, SYT17, TACC1, TAF11, TAF15, TAGLN, TAGLN2, TAL1, TANC1, TASOR2, TBC1D10C, TBC1D16, TBC1D20, TBC1D8, TBX1, TBX2, TBXAS1, TCAP, TCEA3, TCF4, TCIM, TEK, TEX2, TF, TFPI, TGFB1, TGFB1I1, TGFBI, TGM1, THBD, THBS2, THBS4, THEM5, THEMIS2, THY1, THYN1, TIE1, TIGAR, TIMP1, TINAGL1, TIPARP, TLE1, TLE2, TLE5, TM7SF2, TM7SF3, TM9SF3, TMCO6, TMED3, TMED9, TMEFF2, TMEM100, TMEM102, TMEM120A, TMEM132A, TMEM132C, TMEM139, TMEM176A, TMEM176B, TMEM204, TMEM25, TMEM44, TMEM51, TMEM54, TMEM74B, TMEM86B, TMEM98, TMLHE, TMSB4X, TMTC1, TNF, TNFRSF10C, TNFRSF1B, TNFRSF25, TNFRSF8, TNFSF13B, TNFSF14, TNMD, TNNT3, TNXB, TOM1L2, TOMM20, TOMM70, TOR4A, TP53I11, TPD52, TPGS2, TPM2, TPM3, TPM4, TPPP3, TPST1, TRA, TRABD2A, TRIM44, TRIM47, TRIM7, TRPM4, TRPV2, TSHZ2, TSHZ3, TSLP, TSPAN18, TSPAN2, TSTD1, TTLL7, TTYH1, TUBA1A, TUBA1C, TUBA3C, TUBA3D, TUBA8, TUBB2A, TUBB2B, TUBB3, TWIST1, TYMP, TYROBP, UAP1, UBD, UBTD1, UCHL1, UCP2, UCP3, UFC1, USHBP1, USP18, USP51, UTF1, UTS2B, VAMP5, VAMP8, VASH1, VAV1, VCAN, VEGFA, VGLL3, VIPR1, VIT, VLDLR, VMO1, VPS18, VSIG4, VWF, WASF3, WDFY4, WDR54, WNT6, WWC1, XAF1, XPNPEP2, XPOT, XXYLT1, YPEL1, YPEL4, ZAP70, ZDHHC11, ZFAT, ZFHX3, ZFP2, ZIC4, ZMYND15, ZNF219, ZNF226, ZNF366, ZNF469, ZNF541, ZNF552, ZNG1B, ZNG1E

Column: Table_2.XLSX-9_human_obesity_male-Table_S2-9_Genes_dysregulated_in_subcutaneous_adipose_tissues_of_obese_human_males
Caption: Supplementary Table **S2**  Click here for additional data file
Genes (104): AADAC, ABHD5, ACP5, ACTG2, AFF2, AGTR1, AKR1C3, ALDOC, AQP9, AREG, AZGP1, B4GALT6, BGN, BHMT2, CA3, CASQ2, CCL21, CCND2, CD14, CD52, CDKN2B, CES1, CHI3L1, CIDEA, CLEC12A, COL6A6, COLGALT2, CRYAB, CTH, CTSS, CYBB, DEFB132, DPP4, ERAP2, ERRFI1, FADS1, FADS2, FAP, FCGR2A, FOS, GPD1L, GSTM1, HBB, HECW2, HLA-DQA1, HP, IFI30, IRF4, KERA, KLHL31, KYNU, LEP, LOX, LRRC4C, LYZ, MEGF9, MMP9, MMRN1, MSR1, MXRA5, MYH11, NCEH1, NECAB1, NIPSNAP3B, NPR3, NQO1, NRCAM, NTRK3, NWD2, PDE11A, PER1, PI15, PI16, PLEK, PRG4, PTCHD3, PTGFR, RANBP3L, RDH10, RFC1, RGS7BP, S100A1, SAA1, SAA2, SFRP2, SFRP4, SLC27A2, SLC7A11, SPP1, STOX1, SYNC, TIGAR, TM4SF19, TNFAIP6, TNMD, UCHL1, UCP1, VCAN, VEGFA, VIT, VLDLR, ZBTB16, ZFAND5, ZNF232

Column: Table_1.XLSX-1_zebra_RSV_CR-Unnamed_1
Caption: Supplementary Table **S1**  Click here for additional data file
Genes (9): APOA1, CLDN6, DOP1B, FADS2, GPR137C, IGFBP1, SLC38A4, TF, UCP3

Column: Table_1.XLSX-2_human_RSV_CR-Table_S1-2_Genes_with_changes_in_expression_are_between_RSV_and_CR_in_subcutaneous_adipose_tissues_of_obese_humans
Caption: Supplementary Table **S1**  Click here for additional data file
Genes (7): CES1, GPNMB, LEP, NQO1, RARRES2, TF, VLDLR

Column: Table_1.XLSX-3_zebra_obesity-Unnamed_1
Caption: Supplementary Table **S1**  Click here for additional data file
Genes (15): CD151, CEL, CP, F5, FADS2, FGB, GPX1, IGFBP1, RBP4, RFESD, SERPINA1, TF, TGFBI, UCP3, ZAR1

Column: Table_1.XLSX-human_obesity-Table_S1-4_Genes_dysregulated_in_subcutaneous_adipose_tissues_of_obese_human_females_and_males
Caption: Supplementary Table **S1**  Click here for additional data file
Genes (45): ABHD5, ACP5, AZGP1, BHMT2, CA3, CCND2, CD52, CES1, CHI3L1, CIDEA, CRYAB, CTH, CTSS, CYBB, ERAP2, FCGR2A, GPD1L, HP, IFI30, KYNU, LEP, LOX, MEGF9, MMP9, NCEH1, NECAB1, NIPSNAP3B, NPR3, NQO1, NRCAM, PDE11A, PI16, PRG4, RDH10, S100A1, SAA2, SFRP4, STOX1, SYNC, TIGAR, TNMD, UCHL1, VCAN, VEGFA, VLDLR
